Paper: PMC9730630
Source: Rummagene, which extracts columns of genes from supplementary tables. Genes are given as human symbols even where the study used another organism, and not in the table's order.

Column: 13046_2022_2549_MOESM1_ESM.doc-3-Genes
Caption: This study included a total of **1**  Additional file 1: Supplementary file 1
Genes (23): AZIN1 COG3 CSF2RA EEF1AKMT2 FLNB FRG1 GIPC1 HSP90AA1 IL12RB1 LYRM4 NEIL1 NUDT7 PODXL PPIL3 SLC39A5 SON SRP9 TBXA2R TOP6BL TROAP ZNF394 ZNF669 ZNF714
